Source: Rummagene, which extracts columns of genes from supplementary tables. Genes are given as human symbols even where the study used another organism, and not in the table's order.

Genes (6): ATF4 PHGDH PSAT1 PSPH STK11 USP10
Column: CAS-115-3902-s001.docx-0-Antibody

Genes (10): GAPDH USP13 USP14 USP15 USP21 USP24 USP33 USP36 USP37 USP39
Column: CAS-115-3902-s001.docx-0-Antibody_1

Paper: PMC11611778
